Paper: PMC12419636
Source: Rummagene, which extracts columns of genes from supplementary tables. Genes are given as human symbols even where the study used another organism, and not in the table's order.

Column: pone.0331471.s009.docx-0-Gene
Genes (18): LAD1, OGN, FRZB, FREM1, FNDC1, TUBA3D, TUBA3E, NRK, LUM, PTN, ASPN, PDE5A, SMOC2, FCN3, SFRP4, MATN2, C1QTNF7, ECM2

Column: pone.0331471.s009.docx-0-Gene_1
Genes (18): PLEKHH2, MME, TMT1B, LRRC17, AQP3, ANKRD2, SCUBE2, MYH6, CRISPLD1, NT5E, MFAP4, PHLDA1, CYP4B1, LCN10, ACKR4, IFI44L, MXRA5, COL14A1

Column: pone.0331471.s009.docx-0-Gene_2
Genes (18): CBS, SHISA3, RGS4, NRG1, MOXD1, LTBP2, CRHBP, THBS4, EDA2R, RASL11B, DIO2, HAPLN1, GATM, CHDH, FMOD, CX3CR1, ITGBL1, SULF1

Column: pone.0331471.s009.docx-0-Gene_3
Genes (15): STAT4, CCDC80, P3H2, POSTN, TNC, F2RL2, DHRS7C, NALF2, APLNR, CA14, MYOC, FAP, ATP1B4, COLQ, CXCL14

Column: pone.0331471.s010.docx-0-Gene
Genes (13): CYP4B1, MYOC, MME, NALF2, ACKR4, FCN3, ANKRD2, NRG1, HAPLN1, NTM, DIO2, P3H2, LAD1

Column: pone.0331471.s011.docx-0-Gene
Genes (7): NPPB, CYP4B1, CCND1, COL1A1, ACTB, SOCS3, NPPA
